Paper: PMC4166471
Gene lists read by software from the paper's tables and supplementary files (Rummagene). Names were converted to human gene symbols, whatever the organism studied; row order is not kept.

Column: 13059_2014_433_MOESM1_ESM.docx-0-Gene
Genes (68): TMEM38A, ANXA3, KLF11, CUBN, RAB11FIP1, TRAPPC4, EPC1, MEGF6, MYB, COL25A1, BRF1, CATSPER1, ANXA11, TOP1, SLC25A12, SLC39A9, CEP78, PLPPR1, ZNF217, PLXDC2, NANOS3, PTBP1, TAOK3, ATP10B, ABCA13, RTN4RL1, GRIK4, MPHOSPH8, FSAF1, NFKBIE, STAT1, PZP, GRIN2A, SPATC1, RFX4, NRAS, NALCN, ASCC2, PRTG, GPLD1, MTOR, LAMC3, ARHGAP23, TK1, ARID1A, BICRAL, EXD1, KCNA6, CRISP3, USP45, UTP20, TBXA2R, PIK3C2A, PBRM1, LRRC27, CCDC77, LINGO4, OR51L1, HOXB5, L3MBTL2, MCF2L, DDX49, KDM6A, VPS13B, IDH2, HROB, EDEM1, NHLH2

Column: 13059_2014_433_MOESM1_ESM.docx-1-Gene
Genes (25): EML6, CERS2, SYT3, NCKAP5, MARCHF8, TSC2, GHDC, PIPOX, HSPA14, PROSER1, USP54, WNK1, CRAT, TNR, SPIN4, NCOA1, AHDC1, OPN3, PPRC1, ADAM15, HEATR5B, JADE2, GPLD1, LCA5L, MAD2L1BP
